Paper: PMC4819451
Source: Rummagene, which extracts columns of genes from supplementary tables. Genes are given as human symbols even where the study used another organism, and not in the table's order.

Column: main.nxml--Gene_symbol
Caption: analysis of two commonly examined cartilage genes matrix metalloproteinase 3 (MMP3)22 and aggrecan (ACAN)17 (**Table I**)  Primer sequences, mRNA accession numbers and amplicon sizes of all primer pairs used for qPCR analysesβ-actGAPDHSDHA18sRPL4YWHAZHPRTPPIAACANMMP3
Genes (8): SDHA, RPL4, HPRT1, YWHAZ, PPIA, GAPDH, MMP3, ACAN
